Gene lists read by software from the paper's tables and supplementary files (Rummagene). Names were converted to human gene symbols, whatever the organism studied; row order is not kept.

Genes (17): AQP4 CCNA1 CD44 CDKN1A FOXG1 GAPDH GFAP HOMER1 HOXB4 MAP2 NFIA OTX2 SLC1A2 SOX2 SYN1 TJP1 ZBTB16
Column: NIHMS1518563-supplement-Sup_Table_3.xlsx-Antibodies-Antigen
Caption: 4’,6-diamidino-2-phenylindole (DAPI, Thermo). A list of antibodies used in this study is presented in **Supplemental Table 3**

Genes (239): AASS ABCD2 ABHD3 ABTB2 ACAD11 ACOT1 ACOT11 ACSBG1 ACSL3 ACSL6 ACSS1 ACSS2 ACTB ADHFE1 ADK ADORA2B AGL AGPAT5 AGT ALDH1L1 ALDOC AOX1 APOE APPL2 AQP4 AQP9 ASRGL1 ATP13A4 ATP1A2 ATP1B2 BCAN BMPR1B CBR3 CBS CDH19 CHI3L1 CHMP2A CHPT1 CHST2 CLMN CMTM5 CROT CSPG5 CTH CTSO CXCL14 CYP7B1 DAAM2 DBI DDAH1 DIO2 DLG5 DMP1 DMRTA2 DTNA EDNRB EFHD1 EFS EGFR ELOVL2 EMC7 EMX2 ENTPD2 EPHX2 EPS15 EPS8 EYA1 EZR FABP5 FABP7 FADS1 FADS2 FARS2 FBXO2 FGF1 FGFR1 FGFR3 FKBP10 FZD1 FZD2 GABRG1 GAPDH GAS1 GDF10 GFAP GHR GJA1 GJB6 GLDC GLI2 GLI3 GLIS3 GLUD1 GNAO1 GPAM GPC5 GPI GPLD1 GPR37L1 GPRC5B GRIN2C GSTM1 GSTM5 HAPLN1 HEPACAM HEPH HES5 HHATL HOPX HPRT1 HSD11B1 HTRA1 ID4 IGFBP2 IL18 IL33 ITIH3 KCNJ16 KCNN2 KCTD14 KLF15 LCAT LGI4 LGR4 LHX2 LRIG1 LSAMP LTAP1 LXN MAOB MASP1 MEIS1 MFGE8 MGST1 MLC1 MMD2 MRAS MSI1 MTMR11 MYO6 NAT1 NAT8 NHERF1 NKX2-2 NPAS3 NR2E1 NTRK2 NTSR2 NWD1 OPLAH PADI2 PAPSS2 PAQR8 PAX6 PDK4 PDLIM4 PDPN PFN4 PGM2 PHGDH PHKA1 PHKG1 PLA2G7 PLCD4 PLD2 PLEKHB1 PM20D1 POLR3H PPIL6 PPP1R3C PRDM16 PRDX6 PRKD1 PRODH PRRX1 PSAT1 PSD2 PSMB2 PSMB4 PYGB PYGM RAB30 RAB34 RAB7A REEP5 RFX4 RGS20 RHOBTB3 RLBP1 RNF182 RORB RPE65 S100A1 S100B SDC4 SELENBP1 SFXN5 SH3PXD2B SLC13A3 SLC13A5 SLC14A1 SLC15A2 SLC1A2 SLC1A3 SLC25A18 SLC27A1 SLC39A12 SLC41A1 SLC4A4 SLC6A11 SLC7A10 SLC7A11 SMPD2 SMPDL3A SNRPD3 SOX2 SOX21 SOX9 SPAG1 SPAG5 SPIRE1 SREBF1 SYPL2 TBP TIMP4 TOM1L1 TPRKB TSC22D4 TST TTPA TTYH1 TUBB2B UGP2 VAV3 VCAM1 VCP VEGFA VPS29 WNT7A
Column: NIHMS1518563-supplement-Sup_Table_1.xlsx-180907_AstroGO_normalizedCPM_2-Unnamed_1
Caption: correlation between NFIA-induced astrocytes and fetal astrocytes (Fig. 1H and Supplemental Fig. 9C, D, **Supplemental Table 1**)

Paper: PMC6591152
